Gene lists read by software from the paper's tables and supplementary files (Rummagene). Names were converted to human gene symbols, whatever the organism studied; row order is not kept.

Genes (626): ABCA4 ABCA6 ABCC2 ABITRAM ABL1 ABLIM1 ABLIM2 ACBD7 ACOXL ADAMTS7 ADCY1 ADPRHL1 ADSS1 AFAP1 AGAP1 AGBL4 AGPAT1 AGPAT2 AGPAT4 AHCYL2 AKAP19 AKAP8L AKNAD1 AKT2 ALKBH7 ANAPC11 ANKH ANKRD28 ANKRD6 ANKS6 ANO7 AOC1 AP2B1 APBB1 ARHGAP24 ARHGAP26 ARHGEF25 ARHGEF6 ARLN ARNT2 ARRB1 ASCC1 ATAD1 ATAD5 ATG7 ATP11A ATP11B ATP1A3 ATP4A ATP6V1B2 ATP6V1E1 ATP6V1H B3GNT2 BCL11B BCL6B BCL7A BLK BLNK BMPER BOLA3 BORCS5 BRSK2 BTBD16 BTBD3 BTBD8 BTK C10orf95 C17orf58 C1QTNF6 CACNA1C CALCA CALCB CAMKK2 CAMTA1 CARD11 CARF CASD1 CBS CCDC122 CCDC6 CCDC88A CCDC88C CCL20 CCNYL1 CCSER1 CDK2AP1 CDK6 CDKAL1 CEACAM16 CECR2 CEL CELF4 CEP295NL CGN CGNL1 CHIC2 CHN2 CHRNA5 CHRNB3 CHST12 CHST5 CHST6 CILP2 CIT CLHC1 CLN8 CLU CMTM8 CNMD CNTN2 COL13A1 COL4A1 COL4A2 COL5A2 COPS6 CORO7-PAM16 COX19 COX8A CPA2 CPM CPPED1 CPXM2 CREM CRIM1 CRLF1 CRLF3 CSMD1 CSMD2 CSNK1G2 CSRP1 CTNND2 CTSA CTSH CWF19L1 CXXC5 CYP11A1 CYP4F8 CZIB DCAF15 DCBLD1 DCC DCPS DENND1A DENND2B DENND4C DHDDS DHRS12 DIAPH2 DIP2C DISP1 DISP3 DLC1 DLGAP2 DNAH12 DNAI2 DNAJC9 DPF3 DSCAML1 DST DTD1 DTHD1 DTL DTWD1 DUS4L DUSP11 DVL2 EBF1 EBF3 EGFLAM EHMT2 EIF3A EIF3B EIF4G2 ELMO3 ELN EMCN EMID1 ENTPD6 EOLA1 EPB41 EPHX1 EPN2 EPS8L3 ERC2 ERCC2 ERICH1 ERMAP ESRP2 EVC2 EVI2A EXOC4 EXT1 FAM120AOS FAM13A FAM149B1 FAM194C FAM47E FBRSL1 FCGBP FGD4 FGF12 FLNB FOXA2 FOXK2 FOXP1 FRMD1 FRZB FSCN1 FSTL4 FUT6 GALNT14 GALNT9 GALNTL6 GCNT1 GDI2 GFRA2 GIPC2 GLRA1 GNAO1 GNG7 GP5 GPATCH2 GPR143 GPR6 GPR62 GRK5 GRK7 GRM2 GRM7 GSAP GTF3C2 GXYLT1 HAS3 HAT1 HAUS7 HBE1 HDAC4 HDAC9 HDLBP HEATR9 HIBCH HINT1 HIVEP3 HK1 HLA-DOA HMGCL HOXB2 HSPA1L HTR2C HYCC2 IDI1 IER3 IFNGR2 IFT70A IGIP IL16 ILRUN INO80 INPP5J INTU IQSEC2 ITIH5 ITPR3 ITSN2 JADE2 JAK2 JAKMIP1 JAM3 JARID2 JMJD7 JPH3 JUP KARS1 KAT6A KCND1 KCND3 KCNN3 KCTD1 KIAA2012 KIF1B KIF26B KLF1 KLHL42 KLHL7 KRT36 KRTAP24-1 L3HYPDH LARGE1 LARP1 LCP2 LDLRAD4 LGALS2 LGR5 LHFPL2 LHX1 LHX5 LIMCH1 LIMK1 LIMS2 LIN7A LONP2 LRRC1 LTA4H LYLDT1 M1AP MAD1L1 MAF1 MAML3 MAMLD1 MAP2K7 MAP3K13 MAP3K5 MAP3K7 MAPK13 MAPK7 MARK2 MCF2L MECP2 MED4 MEIOB MET MIA MICAL3 MKLN1 MMADHC MMP7 MPPED2 MRGPRX3 MSANTD3 MTHFD1L MTHFD2L MUC17 MUC2 MX2 MYD88 MYH15 MYO10 MYO1E MYO5A MYT1L MZT2A NAPA NBEA NCLN NCOR2 NDUFA7 NDUFC1 NEK1 NEK6 NEMP1 NFATC3 NIN NKX3-1 NLK NLRC5 NMNAT2 NOL4 NOS1AP NOS2 NOSTRIN NOTCH4 NOVA2 NPHP4 NPTX2 NSD2 NTHL1 NUDCD1 NUP214 OCIAD2 ODF1 OR51L1 OSBPL9 OTX1 PAK5 PALM2AKAP2 PARP11 PCDH20 PDCD11 PDE4A PDE4D PDZRN3 PEF1 PEMT PEX12 PGAP2 PHF21B PIEZO1 PIEZO2 PIGY PIP5K1C PLA2G4D PLAC1 PLAG1 PLAGL1 PLCB1 PLCL2 PLEC PLEKHF2 PLEKHH2 PLXNA4 PNRC2 POLR1H PPA1 PPM1B PPP1R1B PPP1R21 PRAG1 PRDM16 PRDM2 PRKAR1B PRKCA PRPF6 PRR14 PSMD13 PSME4 PTPN22 PTPRG PTPRN2 PVALB PXN PYCARD RAB3GAP1 RAB8A RABEP2 RABGAP1L RAD54L RASGRP4 RB1 RBM46 RBM4B RBP4 RECQL4 RERE RET RGS20 RHBDF1 RHBDL1 RHBDL3 RHOH RIC3 RIMS2 RNASET2 RNF130 RNF19A RNF32 ROBO4 RPA2 RPL37A RPP14 RPS19BP1 RSPH14 RTP2 RUBCN RUNX1 RYBP S100B SAA2 SACK1B SACS SAGE1 SAPCD2 SART3 SCARA5 SCRN1 SDCCAG8 SDK1 SELL SEMA3E SEMA4B SEPHS2 SERPINE2 SETBP1 SETD7 SGCD SGK2 SH3BP1 SHANK3 SHISA4 SKAP2 SLC12A8 SLC1A4 SLC20A2 SLC22A15 SLC23A3 SLC29A4 SLC2A10 SLC35D4 SLC38A11 SLC39A8 SLC3A1 SLC68A1 SLC6A9 SLC9A9 SLMAP SMAD9 SMARCA2 SMARCD1 SMYD4 SNX16 SNX30 SOX3 SOX30 SPAG4 SQSTM1 SRC SREBF2 SRSF5 SSBP3 SSPN ST3GAL2 ST3GAL3 STIM1 STX19 STXBP1 STXBP5 SULT1A2 SVIP SYNE4 SYNPR SYP SYT3 SYTL2 TACSTD2 TAF1C TBC1D22A TBK1 TCEA2 TCP11 TEAD1 TEFM TERF2IP TF TGDS TGM1 THAP4 TIA1 TLL1 TMC4 TMED10 TMEM175 TMEM184B TMEM187 TMEM204 TMEM65 TMEM71 TMPRSS6 TMTC1 TNC TNFSF4 TNNI1 TNRC18 TOP1MT TOX TP53RK TPCN1 TPK1 TRAPPC9 TRARG1 TRIM40 TRIM62 TRPM1 TRPM3 TRPV1 TRPV6 TSC2 TSPAN7 TSPO TSSC4 TTBK2 TTC7B TTN TXNRD3 TYSND1 UAP1L1 UBAP2 UBE2E3 UBR1 UFM1 ULK1 UQCC4 URGCP USHBP1 USP11 USP15 USP18 USP32 USP7 UST VANGL1 VAT1L VCAN VGLL4 VOPP1 VPS54 VWA3B VWF VXN WBP11 WDFY2 WDR47 WNT7B WNT8B WSCD2 ZBTB17 ZBTB20 ZC3H18 ZCCHC14 ZCCHC8 ZDBF2 ZFHX3 ZFP41 ZFYVE28 ZMAT5 ZMIZ1 ZNF276 ZNF292 ZNF438 ZNF469 ZNF497 ZNF548 ZNF608 ZNF677 ZNF710 ZNF821 ZNF891 ZSCAN20
Column: ALZ-20-6722-s002.xlsx-Sup_T14-Unnamed_8

Genes (16): ABCG2 ADHFE1 AKR1E2 ANKMY1 CD24 FURIN MX2 RBBP7 RGMA RHOH SLFN12 STRA6 TGFBI VARS2 ZBTB22 ZFP57
Column: ALZ-20-6722-s002.xlsx-Sup_T15-Unnamed_1

Genes (618): AARS1 ABCB4 ABCG1 ABCG2 ACOT7 ACSM1 ADAM12 ADAMTS2 ADARB2 ADCY7 ADCY8 ADCY9 ADGRF1 ADGRV1 ADNP2 AFAP1 AFF4 AGO2 AGRN AK8 AKAP6 ALG6 ALOX5 ALPK3 AMMECR1 AMPD3 AMPH ANGPT4 ANKAR ANO7 AOAH APCDD1L APIP APP ARHGAP1 ARHGAP24 ARHGAP4 ARHGAP45 ARHGAP6 ARID1B ARID5B ARL8B ARRDC2 ASAP2 ASPH ASXL1 ATAD3C ATF3 ATG5 ATG7 ATP1A1 ATP2A1 ATP2C1 ATP9B ATR ATXN7L1 AUTS2 B3GLCT B4GALNT3 BACH1 BACH2 BBS4 BCL6B BCOR BDKRB2 BET1L BGLAP BIN3 BNC2 BOLA2 BRSK2 BYSL C10orf105 C10orf71 C11orf71 C8B C9orf40 CA5A CA7 CACNA1A CACNA1D CALHM1 CAMK2A CAMKV CAMSAP1 CARS2 CASZ1 CBFA2T3 CBX7 CCDC106 CCDC136 CCDC174 CCHCR1 CD226 CD6 CD9 CDHR1 CDK14 CEACAM1 CELF1 CELF2 CELF3 CELF4 CELSR2 CERCAM CFAP74 CHCHD3 CHI3L1 CHLSN CHN2 CHP1 CHRDL1 CHST6 CIAO2B CIMIP6 CLBA1 CLCN7 CLK2 CLTC CLTCL1 CLYBL CMSS1 CMTR1 CMTR2 CNIH3 CNNM3 COL23A1 COL4A2 COL6A6 COMT CORO7 COX20 CPD CPNE1 CPNE7 CPSF1 CRYBG2 CSK CTBP1 CTNNB1 CTNNBIP1 CUBN CXADR CYP1B1 CYP26C1 D2HGDH DAD1 DCBLD1 DCLK2 DCUN1D2 DDX21 DEPDC1 DEPDC5 DFFA DGCR8 DHRS2 DIP2C DLL3 DNAAF5 DNAH17 DNAJB6 DNM3 DNMBP DNTT DOCK9 DPH2 DPYD DRD3 DSCAM DTWD2 DUSP16 DVL1 DYNC1H1 DYNC1I1 DYNC2I1 DYRK4 EDC4 EEFSEC EFCAB6 EFEMP2 EFHD1 EFNA2 EFNA5 EHMT1 EIF3B ELK3 ELOVL5 ENOPH1 EPB41L2 ERI1 ERICH1 ESM1 ESR1 ESRP1 ESRRB ESYT3 EXTL3 FAAH2 FAF1 FAM219A FARP1 FBLN1 FCHO1 FCHSD2 FGD2 FGF5 FGGY FHIT FLCN FLOT1 FMN1 FNBP1 FOXD4L6 FOXK1 FOXO3 FOXP1 FRK FRS3 FSCN2 FTO FXR2 GABRE GALNT10 GALNT13 GALNT2 GATAD2A GCOM1 GET1 GGT1 GHRH GJB1 GLIPR2 GNAO1 GNB5 GPANK1 GPBP1L1 GPC6 GPR15 GPR160 GPSM2 GPSM3 GPX6 GRB10 GRIN2B GSE1 H2AX H4C5 HADH HAUS5 HCFC1 HCST HDAC5 HDHD5 HERPUD1 HESX1 HGSNAT HIC1 HIPK2 HLA-E HMBS HORMAD1 HOXD10 HOXD3 HPS3 HRH1 HS3ST3B1 HTT IFNG IFT88 IGDCC4 IGF2BP3 IGSF10 INSR IP6K1 ITGA11 ITGA7 JAK2 JAKMIP3 JPH3 KAT6B KCND2 KCNG1 KCNK6 KCNN1 KCNQ1 KDM3A KIAA2012 KIF16B KLHL29 KLHL36 KRT79 L3MBTL4 LAMA2 LDLRAP1 LGR5 LHX9 LIMCH1 LIN7C LMF1 LOXHD1 LRCH1 LRIG1 LRMDA LRRC20 LSM3 LSMEM1 LSR LUC7L MAD1L1 MAFF MAFK MAGI2 MAPK10 MAPK15 MAPKAP1 MARK1 MBNL3 MBOAT7 MBTD1 MCF2L MCMBP MCPH1 MECOM MEIS1 MFGE8 MITF MOCS2 MOV10L1 MPC1 MPDU1 MPP4 MRPL53 MRPS9 MTARC2 MTMR7 MTSS1 MUC5B MVD MYL11 MYO1C MYO1E MYO3A MYO5A MYRF N4BP1 N4BP2L2 NAA25 NAA60 NBPF3 NCAM2 NECAB1 NEK3 NEK7 NFATC2 NFIA NFIX NLRC3 NMNAT2 NR2F1 NR4A3 NRCAM NRDC NRSN2 NT5E NTM NUBP1 NUDT1 NXPH4 OPCML OR51F2 OR5M11 OR8U8 ORC6 OXR1 PACRG PAGE3 PAK6 PAPSS1 PARK7 PCGF3 PCNX1 PDE4D PDLIM5 PDP1 PDS5A PDZD7 PEX13 PEX14 PFKP PFN2 PGK1 PHF13 PHIP PIGH PIK3R1 PIK3R5 PLA2G3 PLEKHB1 PLS3 PMAIP1 PMEPA1 PODNL1 POT1 PPARD PPIA PPL PPM1K PPP2R2B PPP6C PPP6R3 PRADC1 PRDM16 PRIM2 PRKAR1B PRKAR2B PRKCZ PRR23B PRSS23 PRSS54 PRSS55 PSAT1 PSMB9 PTPRJ PTPRN2 PUM2 PXDN QTGAL RAB2A RACK1 RAI1 RALGAPA2 RAP2C RASSF7 RBM26 RBM33 RDH11 RERE RETREG3 RGS12 RGSL1 RHOBTB2 RHOXF1 RIMS4 RLBP1 RMI2 RNF112 RNF216 ROBO1 ROS1 RPH3AL RPL24 RPS7 RPTOR RRM2 RSBN1 RSPH4A RTN1 RTN4RL1 RTTN RXFP4 RYR1 SART3 SBNO2 SCFD2 SCML1 SCO1 SCRT2 SEM1 SENP5 SETBP1 SFT2D1 SFXN1 SH3BP5 SHC1 SHD SKAP1 SKI SLC12A5 SLC12A7 SLC13A3 SLC19A1 SLC25A27 SLC25A29 SLC26A2 SLC26A5 SLC30A4 SLC39A4 SLC4A7 SLC71A1 SLC9A3 SLX1A SMCO2 SMTN SNTB1 SNX5 SOBP SORCS2 SORT1 SP7 SPNS3 SPOCD1 SPRED2 SPSB1 SPSB4 SRP68 SRRM5 SSBP3 ST3GAL3 ST3GAL5 STK4 STX18 STXBP6 SV2C SYK SYNE2 SYNGR3 SYNM SYPL1 SYTL3 SYTL4 TAB2 TAF5L TAF6L TAPT1 TAS1R3 TBC1D19 TBCD TBCK TBR1 TCERG1L TERT TEX14 THOC1 TIMM23B TIMP2 TIPE1 TMEM106B TMEM128 TMEM132C TMEM175 TMEM179B TMEM184A TMEM213 TMEM237 TMEM65 TMEM69 TMEM72 TNFRSF1B TNFRSF21 TNFSF18 TNFSF4 TNS3 TOMM22 TOP1 TPPP2 TRABD2B TRAK2 TRIM68 TSC2 TSC22D3 TTC39A TXLNA TXNRD1 TYW1 UBA1 UBC USP35 USP7 UVSSA VASH1 VCL VEPH1 VRK1 VSTM2B VTI1A VWA8 WDR27 WDR47 WDR83 WFDC1 WIZ WRNIP1 XAGE5 XKR8 XKR9 ZAR1 ZBTB40 ZBTB45 ZDHHC9 ZFAND3 ZFAT ZFTA ZFYVE21 ZKSCAN1 ZMYM1 ZNF114 ZNF219 ZNF236 ZNF302 ZNF317 ZNF436 ZNF45 ZNF469 ZNF473 ZNF518A ZNF519 ZNF587 ZNF609 ZNF672 ZNF679 ZNF687 ZNF768 ZNF783 ZNF80 ZNF84 ZNRF2 ZSWIM6 ZWILCH
Column: ALZ-20-6722-s002.xlsx-Sup_T16-Unnamed_8

Genes (614): ABHD17A ABL1 ABRACL ACADVL ACHE ACOT11 ACOT7 ACSL1 ACTR3B ADA ADAD2 ADAMTS2 ADARB2 ADCK1 ADCY2 ADM AFAP1 AGPAT5 AHCYL2 AHNAK2 AKAP13 AKR1C2 ALPL AMFR ANK1 ANKFY1 ANO2 AP2A2 AP3B2 APPL2 AQR ARHGAP15 ARHGDIA ARMC9 ASAP1 ASB1 ASRGL1 ATCAY ATG7 ATP10A ATP7A ATP8B1 ATPSCKMT ATXN1 AURKB B3GNT5 B4GALNT2 BABAM2 BAG5 BAIAP2 BANP BARX1 BCAP31 BCL11A BICD1 BIRC6 BLM BLTP3A BNC1 BRD1 BRI3 BRIP1 BTBD10 BTBD16 BTNL2 C22orf23 C8B C8orf33 CA12 CA13 CACNA1A CACNA1G CACNA1H CACNA2D3 CACNA2D4 CACUL1 CADM4 CADPS CAPZB CASP2 CASZ1 CBX5 CCDC150 CCDC57 CCHCR1 CCNE2 CCNH CD53 CD81 CDH4 CDK19 CDK5RAP3 CENPH CENPP CENPT CEP72 CES1 CFAP74 CHMP3 CHN2 CHRNE CHST15 CIPC CIT CIZ1 CKAP2 CLDN10 CLDND2 CLN8 CNTN3 CNTN6 COL11A2 COL15A1 COL1A1 COL23A1 COL24A1 COL26A1 COL5A1 COL9A1 COLEC11 COMMD4 COMMD5 COMMD7 COQ4 CP CPEB3 CPLX1 CREM CRYAA CSDC2 CSMD2 CTCF CTNND2 CTPS1 CUTA CUX1 CXCL12 CYBRD1 CYFIP2 CYP27A1 DAB2IP DBNDD1 DCLK1 DCTN5 DDX1 DENND11 DENND1A DENND5B DGKD DHRS12 DIAPH3 DIO3 DIP2C DIPK2A DLX5 DMAC2L DMKN DNAAF5 DNAH1 DNAH3 DNAJC16 DNALI1 DNMT3A DOCK11 DOK4 DOP1B DPP4 DPP9 DPYD DPYSL2 DTNA DUT DYNC1H1 ECM1 EEF1AKMT1 EEF2 EFHD1 EHBP1 EIF2AK1 EIF5 ELK3 EML6 ENTPD4 EP400 EPAS1 EPB41L2 EPCAM EPSTI1 ERI3 EXOSC10 F2 FAM184B FAM193A FAM194C FAM227B FAM3D FANK1 FBLN7 FBRSL1 FBXO5 FBXW10 FBXW12 FBXW8 FDXR FGFR1 FHIP2B FHL1 FLT4 G6PC1 GAB1 GAD2 GALNS GALNT9 GCK GCNT1 GDPD4 GHRH GLB1L GNAQ GNB4 GOLGA1 GOLGA8B GOLGA8M GPC5 GRAMD2A GRAMD2B GRAMD4 GRID1 GRIK4 GRK4 GSG1 GTF3A HAUS1 HCN4 HEATR5B HECW1 HECW2 HERC3 HIBCH HIF3A HIVEP3 HLA-DRA HMBOX1 HMCN2 HNRNPM HORMAD1 HOXA6 HSD17B12 HSD17B3 HTR2B ID2 IDUA IFI27 IFI44 IFRD1 IGF2R IGFBP1 IGSF9B IL19 IL36RN IMPA1 INO80 INTS15 IQCH IQGAP1 IQSEC2 IRF6 ITM2C JAM3 JMJD7-PLA2G4B KANK1 KBTBD11 KIAA0232 KIAA0930 KIAA1217 KIAA1549 KIF13A KIF26B KIRREL1 KRABD1 L3MBTL2 LHFPL6 LHX4 LIX1L LNX1 LONP2 LOX LOXHD1 LPXN LRRC23 LSM14A LTBP3 LTO1 LYNX1 MACF1 MADCAM1 MAML2 MANEAL MAP1LC3A MAP2K5 MAP3K1 MAP7D3 MAPK8IP1 MAPKBP1 MARK4 MCF2L MCF2L2 MED12L MEGF6 MEIG1 MEMO1 METRNL MFSD1 MGARP MGRN1 MLLT10 MPDZ MRPL20 MRPL23 MRTFA MSANTD1 MSI1 MSI2 MSRA MT1X MTFR1 MUC2 MYBPC2 MYCBP2 MYD88 MYG1 MYO16 MYO18A MYO3B MYO5A MYT1L NAALAD2 NAPA NAPB NCBP2 NDUFB6 NEDD4L NEK6 NELFCD NEU2 NEU4 NFATC1 NLGN4Y NOL4 NOP58 NOPCHAP1 NOTCH1 NPC1 NPR3 NR2F2 NR3C1 NSUN6 NYAP1 OBSL1 ODAD3 OPA1 OPCML OPRD1 OR2T12 OSBPL5 OTOP3 P2RY6 P3H2 P4HB PABPC1 PACSIN2 PALLD PAPPA PARD3 PARP16 PAX2 PBX1 PCSK5 PDCD5 PDGFRB PDIA5 PDP2 PEBP4 PHF20 PHRF1 PI4KB PIAS1 PIGBOS1 PIK3CG PITPNC1 PITX1 PLD5 PLEK2 PLEKHF2 PLEKHG1 PLEKHG7 PLIN5 PLLP PLXNA2 PLXNA4 PLXND1 PMP22 PNKD POLG POLR2F POU2F2 POU4F3 PPL PPP1R12B PPP1R2 PPP1R26 PPP4C PPT1 PRCC PRDM16 PRDX5 PRH1 PRKCB PRKCG PRKCZ PROC PRSS55 PRUNE2 PSTPIP1 PTDSS2 PTGFRN PTK2B PTPRN2 PTPRU QRFPR RAD54L RAP1GAP2 RAPSN RBFOX3 RBP2 RDX REXO2 RFC3 RGPD3 RGS9 RGSL1 RHBDD2 RIC8A RIT1 RMP64 RNF157 RNF19A ROR2 RORC RPH3A RPL18 RPL21 RRS1 RUNX1T1 S100PBP SAMD4B SAMHD1 SASH1 SAYSD1 SCD SCML1 SCRT2 SDK1 SECISBP2L SEMA4D SERBP1 SFI1 SGSM1 SH3PXD2A SIL1 SIRPA SIRPB1 SIRPG SIRT5 SIX6 SLC10A6 SLC15A5 SLC22A24 SLC2A13 SLC30A4 SLC35F1 SLC38A12 SLC39A3 SLC44A3 SLC4A5 SLC60A1 SLC68A1 SLC7A6 SLC7A8 SLC9A3 SLC9A4 SLC9B2 SLCO2A1 SLFN5 SMAP1 SMTNL1 SNRPN SNX10 SNX9 SOCS6 SORD SOX5 SP2 SPATA2L SPEM1 SPMIP6 SPMIP8 SPOCD1 SRSF11 SRSF3 SS18L2 SSH2 SSTR2 STAU2 STK16 STXBP1 SURF2 SV2B SVIL SYBU SYN3 SYNE3 SYT14 SYT17 TBC1D9 TBCB TBXA2R TENT5A TESC TEX12 TGIF2 TGM1 THUMPD3 TINAGL1 TIPE3 TJP2 TLE3 TLNRD1 TM4SF1 TMCC3 TMCO4 TMEM106B TMEM132C TMEM132D TMEM154 TMEM161B TMEM184A TMEM232 TMEM70 TMEM97 TNFRSF19 TNIK TNRC6B TP53I3 TPD52 TRAPPC9 TRIM10 TRIM2 TRIM34 TRIM68 TRMT1L TRRAP TSACC TSBP1 TSC2 TSC22D3 TSNAXIP1 TSPAN9 TSPYL4 TUBGCP2 TUBGCP4 TUFM TYW5 UBE2W UBE3A UBTF UEVLD UMODL1 UMPS USP34 USP40 VARS1 VKORC1L1 VNN2 VPS9D1 WDR25 WDR49 WDR97 XG XPO7 YJU2B YWHAZ ZBTB11 ZBTB38 ZBTB7B ZC2HC1C ZC3H3 ZKSCAN5 ZMIZ1 ZMYM4 ZMYND8 ZNF239 ZNF331 ZNF385C ZNF41 ZNF525 ZNF599 ZNF689 ZNF75A ZNF789 ZNF790 ZNF880 ZNRD2 ZXDC
Column: ALZ-20-6722-s002.xlsx-Sup_T17-Unnamed_8

Genes (580): A2M A4GALT AAK1 AAMDC AARS1 AARSD1 ABCA10 ABCA13 ABTB2 ACOT7 ACOXL ACSL1 ADAMTS13 ADAMTS16 ADAMTS7 ADARB2 ADCY3 ADCY9 ADGRG1 ADGRL3 ADISSP AFAP1 AFF3 AIG1 AKAP13 AKAP6 AKNAD1 AMPH ANKFY1 ANKRD11 ANKRD24 ANKRD27 ANO4 AP2A2 APBB2 APEH ARHGAP22 ARHGAP45 ARHGEF10 ARHGEF10L ARHGEF4 ARMC3 ARMH1 ARSD ASAH2B ATG16L2 ATG3 ATP5PF ATP6V0A2 ATRIP ATXN1 ATXN7L3 AVP B4GALNT3 BAIAP3 BBS10 BICD1 BLOC1S1 BLOC1S2 BLTP2 BLVRB BMERB1 BRI3 BRSK2 BTNL2 BTNL8 C21orf58 C3orf22 C3orf52 CABS1 CACNA1S CACNA2D2 CACUL1 CALCOCO1 CAMSAP1 CARD11 CARMIL1 CASKIN1 CASP3 CASZ1 CATSPERE CBFA2T2 CBL CBR1 CCAR2 CCDC106 CCDC159 CCDC30 CCDC7 CCDC88C CCDC9B CCHCR1 CCL24 CCNB2 CCSER1 CD2BP2 CDC42EP1 CDH20 CDH23 CDK1 CDYL CENPV CEP68 CFAP91 CHCHD6 CHL1 CHLSN CLIC1 CLIC6 CLIP1 CLNK CLPTM1 CLYBL CMTR1 CNGA3 COL26A1 COL27A1 COLQ CORO1A CPLX1 CPLX2 CPLX3 CRYAB CTBP2 CTDSP2 CTHRC1 CUBN CUL2 CUX1 CUX2 CYB5R2 CYP2J2 D2HGDH DAAM2 DAB1 DAB2IP DAGLB DCAKD DDC DDX51 DGKI DHRS4L2 DIP2B DMTN DNAH10 DOCK1 DOCK5 DPEP1 DRC5 DSCAM DSCAML1 DUSP22 DYRK1A EHMT1 EIF2B4 EIF3J ELOVL5 EMC4 ERBB4 ERC1 EXOC6B EXTL3 EYA2 FAAP100 FAM13A FAM193A FAM3D FAR2 FBXL19 FCGBP FGF14 FGFBP3 FGFR4 FGFRL1 FIBCD1 FKBP14 FKBP6 FKBP9 FOXD4L6 FOXM1 FRMD4A FSCN1 FSD1L FYCO1 GALNT3 GALNT9 GALNTL6 GAS2L2 GATA2 GATAD2A GBP6 GCDH GET1 GIGYF2 GJB2 GLDC GLIPR2 GLIS3 GMDS GOLGA1 GPA33 GPSM1 GPX2 GRAMD2B GREM1 GRID1 GRPEL1 GSDMC GSDME GSE1 GSPT2 GTF2A1 H2BC5 HACE1 HDLBP HIBADH HIVEP3 HLTF HMGB1 HS2ST1 HSBP1L1 HSD17B8 HTR6 IDH1 IFFO1 IFRD2 IL10RB IL12RB1 IL25 IL6R ILK INPP4A INPP5A INTS9 IP6K1 IQCC IQCJ IRF2 ITGAM ITIH5 JAKMIP3 JAM3 JAZF1 JRKL KAT2B KBTBD11 KCNH2 KCNIP3 KCTD1 KCTD10 KCTD5 KDM6A KIAA0930 KIF3C KLHDC4 KLHL1 KLHL27 KLHL8 KLK5 KLK6 KMT2C KNL1 KRT86 LAD1 LAP3 LARGE1 LDLRAD4 LENG8 LGALSL LHPP LHX9 LIPC LMBR1 LMF1 LOC728392 LRFN2 LRIG1 LRP5 LRRC42 LRRK1 LSM7 LTBP1 MADD MAFG MAP1S MAP2 MAP3K9 MAPK1 MBP MBTPS1 MCM3AP MEP1A METTL6 MGAT4A MGAT5 MGMT MICAL3 MITF MKS1 MOB1A MOS MRPL36 MRPL58 MRPS31 MSI2 MST1R MTFR1L MTM1 MTUS1 MUC5B MYLK MYO16 MYOF MYT1L NAB1 NAGK NAIP NAP1L4 NAP1L5 NAV2 NCBP1 NCOA2 NCOR2 NEDD9 NELFE NFIA NFXL1 NHLRC2 NHP2 NHSL3 NINL NOL4L NOTCH3 NR3C1 NSMCE1 NSMF NWD1 OCA2 ODAM OLFM2 OLIG1 ONECUT1 OPCML OR3A2 OR6B1 PAEP PAK5 PALS1 PANK2 PARVA PASK PAX3 PCDHB16 PCGF5 PDCD5 PDCD7 PDE11A PDE8A PDGFRA PDIA6 PDZD2 PEBP4 PEX10 PEX19 PHF20L1 PHF21A PHLPP1 PIEZO2 PLAC9 PLEKHJ1 PLIN3 PLXNA4 POLE POLK PPFIA1 PPM1M PPP4C PRDM16 PRLR PRM1 PRR11 PRRX1 PRSS27 PRX PSMD10 PTGDS PTPN11 PTPN3 PTPRE PTPRN2 PXK PXN PXYLP1 RAD51B RAI1 RAP1GAP2 RAPGEF1 RARRES1 RBFOX3 RBM10 RBM42 RCAN1 REG3A RESF1 REV3L RFT1 RFX2 RGPD4 RGS12 RGS4 RIN2 RIN3 RING1 RIPK1 RNF150 RNF166 RNF19A RNF207 RNF217 RNF32 RNF43 RNF8 RPL24 RPS27 RPS27A RXFP4 SACK1E SACK1H SALL4 SASH1 SCARB2 SCG3 SDK2 SEC61A2 SEMA3A SEMA3C SEMA4A SEMA5B SEMA7A SERPINF1 SGCD SH3GL1 SH3PXD2A SIGLEC6 SIN3A SIRPB1 SLC22A11 SLC22A24 SLC25A20 SLC25A32 SLC25A40 SLC35D3 SLC35D4 SLC36A1 SLC38A7 SLC39A11 SLC44A5 SLC45A3 SLC5A10 SLC6A12 SLC7A9 SLC9A3 SLF1 SLIT2 SLX9 SMAD9 SMOC2 SNED1 SNX1 SNX2 SNX29 SORCS2 SORD SOX15 SP110 SPAG16 SPATA13 SPIRE1 SPNS2 SPOCD1 SPPL2B SPTBN1 SPTBN2 SRPK1 SRSF5 SSH1 STAU2 STK32B STN1 STRA6 SUN2 SVIL SVOP SYNE2 SYPL2 TAF1C TAFA3 TCEANC2 TCHH TCOF1 TDRD9 TEAD1 TECR TENT4B TEX11 TFDP1 TGFA THADA TIGD6 TJP2 TLCD1 TMED6 TMEM163 TMEM18 TMEM184A TMEM203 TMEM204 TMEM40 TMPO TMPRSS11B TNK2 TOLLIP TPD52 TRA2B TRAM1 TRANK1 TRAP1 TRAPPC3 TRAPPC9 TRIL TRIM2 TRIM40 TRIM58 TRMT10B TRPM1 TRRAP TSPAN3 TTLL5 TUBE1 TUG1 UBE2R2 UBR5 UFC1 UFL1 ULK1 ULK4 UNC13A UROS USP1 USP19 USP49 UST VEZT VPS13D VPS51 VRK2 WDR20 WDR25 WDR33 WDR59 WDR88 WNT5A WNT9A WSB2 WWC3 ZBTB17 ZBTB7B ZC3H11A ZFP62 ZFTA ZFYVE21 ZFYVE28 ZNF184 ZNF423 ZNF506 ZNF554 ZNF620 ZNF865 ZSCAN31 ZXDA
Column: ALZ-20-6722-s002.xlsx-Sup_T18-Unnamed_8

Genes (14): AVP CCDC71L CHI3L1 CNTN3 CYP26C1 FAR2 HS3ST3B1 NAALAD2 PRDM9 S100A13 SORD STK16 STRA6 TEX12
Column: ALZ-20-6722-s002.xlsx-Sup_T19-Unnamed_1

Genes (10): AKAP8L APOC1 APOE CCL20 HDAC9 HLA-DMA OAS2 PPP6R2 TUBGCP6 ZNF254
Column: ALZ-20-6722-s002.xlsx-Sup_T21-Unnamed_2

Genes (9): ATXN1 CHI3L1 GPSM1 PAEP PPP1R2 SORD TMEM106B TMEM232 ZNF385C
Column: ALZ-20-6722-s002.xlsx-Sup_T22-Unnamed_2

Genes (109): ANO10 ANTXR1 APOC2 ARRDC4 ATP6V1G2 BCR CALN1 CAPN2 CARD11 CCDC32 CCDC57 CCN6 CDH4 CDKAL1 CLDN14 CPLX4 CYP2C18 DGKI DIP2C DOCK9 DOT1L DPP9 EBF1 EFCAB10 EFCC1 FAM107A FAT3 FBXL18 FBXO9 FCAR FCRLA FLOT1 FOXK1 FPR2 GDPD5 GNB5 GPR31 GRB10 HSP90AA1 IGFBP4 IGSF22 INPP5A ISY1 ITPR1 KCNH4 KCTD1 KIAA1671 KIF1B KIZ KLRK1 KREMEN1 LRMDA LRRC73 LYRM4 MMRN1 MYH14 MYH15 MYO1F MYRFL MYT1 NET1 NMUR2 NR4A1 OR6C68 PACSIN2 PAIP1 PALM2AKAP2 PDSS2 PDZD2 PIP4K2A PNPLA3 POLR1H PPAN-P2RY11 PPM1L PPP2R5E PRDM16 PRKAR1B PYCR2 RBP3 RNF39 SIGLEC6 SLC1A7 SLC25A10 SNTA1 SNX29 SPAM1 SPIDR SPTBN1 SPTSSA SRSF5 STAT6 STX7 TBCD TBX4 TG TMEM132D TMEM61 TMOD3 TRAPPC9 TRIM31 TRIM62 TRMT44 TTC9 TUBAL3 UMPS UVRAG VAMP3 ZFP90 ZNF175
Column: ALZ-20-6722-s002.xlsx-Sup_T25-Unnamed_2

Genes (128): ADAMTS2 ADIPOR1 AFAP1L2 AGPS ALX3 ANXA6 APLNR ASS1 AUTS2 AXIN2 BMP4 BSX CADM1 CCDC126 CCDC170 CCM2L CDK6 COL6A1 CREB3L1 CRISPLD2 CTBP2 CYB5R2 DCAF12 DGKZ DLX1 DNAH11 EIPR1 EPHA4 EPHB1 ESPN EVA1C FERMT1 FREM3 GAD1 GLB1L2 GNA14 GPHN GPR63 GUCY1A1 HMX3 HOXC9 IRX5 ITGA5 ITGA6 JPH3 KCNMA1 KCNV1 KRT8 LEF1 LGR5 LHFPL7 LMOD1 LMX1A LOX LRRC38 MAGI1 MAP3K12 MAPK12 MED12L MIS18A MMP2 MRPS17 MSX1 MT1E NCAM1 NCR2 NDRG4 NEGR1 NFE2 NFE2L3 NGEF NID2 NLGN1 NPHS1 NRN1 NRTN NSG1 OLR1 OSBPL6 OTULINL PARD6G PAX2 PAX6 PAX7 PCSK1 PDE8B PLCG1 PLXDC2 PPL PPP1R13B PRDM5 PRKCH PRTG PTGER4 PTPRK PTPRN2 PVR RASA3 RASSF5 RBFOX3 RBP1 RHOU RNF17 RSPO3 RTN1 SEMA3F SEMA4C SFMBT2 SLC15A4 SLC5A5 SLC6A4 SLCO3A1 SMOC1 SOCS2 SOX13 STC2 STK3 STMN2 TBC1D30 TFAP2A TMEM178B TMEM51 TRIM29 VASH1 VASH2 WWC2 ZNF496 ZSCAN23
Column: ALZ-20-6722-s002.xlsx-Sup_T26-Unnamed_2

Paper: PMC11485320 (part 3 of 3)
